Source: Rummagene, which extracts columns of genes from supplementary tables. Genes are given as human symbols even where the study used another organism, and not in the table's order.

Genes (6): ING5 NLRP3 NLRX1 PELP1 SOD2 UHRF1
Column: v1.xml-TABLE_3-Target_Regulatory_axis

Paper: PMC13550719
